Paper: PMC5570484
Source: Rummagene, which extracts columns of genes from supplementary tables. Genes are given as human symbols even where the study used another organism, and not in the table's order.

Column: pone.0183896.s005.xlsx-Sheet1-Unnamed_2
Caption: detected in the secretome. In total, 524 non-redundant proteins were identified (Fig 4C and **S3 Table**)  Data of profiled proteins in pooled plasma.(XLSX)  Click here for additional data file
Genes (491): A1BG, A2M, ABCB9, ABCC12, ABI3BP, ACADVL, ACAN, ACTA1, ACTB, ADAMTS13, ADAMTSL4, ADGRF5, ADIPOQ, AFM, AGT, AHSG, ALB, ALDOA, ALDOB, AMBP, ANG, ANPEP, AP2A2, APCS, APMAP, APOA1, APOA2, APOA4, APOB, APOC1, APOC3, APOC4, APOD, APOE, APOF, APOH, APOL1, APOL3, APOM, ARG1, ARHGEF2, ARHGEF7, ATRN, AZGP1, B2M, B3GNT2, BASP1, BCHE, BLTP2, BLVRB, BPGM, BST1, BTD, C1QA, C1QB, C1QC, C1R, C1RL, C1S, C1orf56, C2, C3, C4A, C4B, C4BPA, C4BPB, C5, C5orf47, C6, C7, C8A, C8B, C8G, C9, CA1, CA2, CACNA2D1, CALML5, CAMP, CARD11, CASP14, CAT, CCDC125, CCDC126, CCL14, CD109, CD14, CD163, CD44, CD5L, CD99, CDH1, CDH13, CDH2, CDH5, CDKL3, CDKN2A, CEP89, CETP, CFB, CFD, CFH, CFHR1, CFHR2, CFHR3, CFHR5, CFI, CFL1, CFP, CHAMP1, CHI3L1, CHL1, CHMP4A, CLEC3B, CLU, CNDP1, CNTN1, COG3, COG6, COL18A1, COL6A3, COLEC10, COLEC11, COLGALT1, COMP, CORO1A, CP, CPB2, CPN1, CPN2, CPT1A, CRISP3, CRP, CRPPA, CRTAC1, CSF1R, CSNK2A2, CST3, CSTA, CTBS, CTSD, CTSZ, DAG1, DBH, DCD, DCDC1, DEFA1, DENND3, DMD, DPP4, DSC1, DSG1, DSG2, DSP, DST, ECM1, EEF1A1, EFCAB5, EFEMP1, EIF3B, ENG, ENO1, ENPP2, ERAL1, ERAP1, ERN1, EXTL2, EYA3, F10, F11, F12, F13A1, F13B, F2, F5, F7, F8, F9, FAM171B, FBLN1, FCGBP, FCGR2A, FCGR3A, FCGR3B, FCN2, FCN3, FETUB, FGA, FGB, FGG, FGL1, FLG2, FLOT1, FN1, FTL, FUCA1, GAPDH, GBP1, GBP3, GC, GDI2, GGH, GLI1, GNPTG, GOLGB1, GP1BA, GPI, GPLD1, GPNMB, GPX3, GSN, GSTO1, H2AC12, H2BC12, H3-3B, H3C1, H3C15, H4C1, HABP2, HBA1, HBB, HBD, HBP1, HEG1, HGFAC, HLA-A, HLA-B, HMGXB3, HOOK1, HP, HPR, HPX, HRG, HRNR, HSP90AA1, HSPA5, HSPA8, HSPG2, HTR7, HUNK, HYOU1, HYPK, ICAM2, IGF2, IGFALS, IGFBP2, IGFBP3, IGFBP4, IGFBP5, IGFBP6, IGFBP7, IHH, INHBC, IQSEC2, ITGB1, ITIH1, ITIH2, ITIH3, ITIH4, ITLN1, JAK1, JCHAIN, JMY, JUP, KIAA1217, KIF12, KLKB1, KNG1, KPRP, KRT1, KRT10, KRT13, KRT14, KRT16, KRT17, KRT2, KRT3, KRT31, KRT37, KRT4, KRT5, KRT6A, KRT6B, KRT74, KRT77, KRT78, KRT80, KRT86, KRT9, KRTAP11-1, LAMB1, LAMP1, LAMP2, LBP, LCAT, LCN2, LCP1, LDHA, LDHB, LDHC, LGALS3BP, LMAN2, LPA, LRG1, LRP1, LTF, LUM, LYVE1, LYZ, MAGEA4, MAN1A1, MAP2K3, MASP1, MASP2, MBL2, MCAM, MDH1, MED30, MEGF8, MGP, MID2, MINPP1, MMP2, MMRN2, MOGS, MPO, MSN, MST1, MYO7B, NAGLU, NCAM1, NCAPG2, NEFL, NEO1, NID1, NOTCH2, NRG2, NRP1, NUDT12, OAF, OGN, OLIG3, ORM1, ORM2, P2RY12, P4HB, PAPOLA, PCDHB4, PCOLCE, PCSK9, PCYOX1, PDPK1, PEPD, PF4, PFN1, PGLYRP2, PI16, PIBF1, PIP, PKM, PLA2G7, PLG, PLPP3, PLTP, PLXDC2, PLXNB2, PON1, PON3, POSTN, PPBP, PPP1R21, PRAP1, PRDX2, PRG4, PROC, PROCR, PROS1, PROZ, PRSS1, PRSS3, PSAP, PSMA2, PSMA5, PSMA7, PSMB2, PTGDS, PTPRG, PTPRJ, PTPRS, PVR, PZP, QSOX1, RAPGEF2, RARRES2, RBP4, RDH5, REG1A, REG3A, RIC1, RNASE1, RNASE4, RNF43, S100A8, S100A9, S100P, SAA1, SAA2, SAA4, SAFB2, SBSN, SCGB3A1, SCUBE2, SELENOP, SELL, SERPINA1, SERPINA10, SERPINA11, SERPINA3, SERPINA4, SERPINA5, SERPINA6, SERPINA7, SERPINB12, SERPINC1, SERPIND1, SERPINF1, SERPINF2, SERPING1, SFTPB, SH3TC1, SHBG, SLC3A2, SMC3, SMG7, SNX17, SOD3, SPARCL1, SPO11, SPP2, SPTBN5, STAG1, STAT6, STC2, STEAP3, SYCP1, TALDO1, TCN1, TEFM, TF, TFPI, TFR2, TGFBI, TGOLN2, THBS1, THBS4, TIAM2, TIMP1, TKT, TMEM169, TMSB4X, TNC, TNXB, TPI1, TREX2, TTN, TTR, TXN, UBB, UGP2, UGT8, UQCRB, UTRN, UTS2R, VASN, VCAM1, VCL, VNN1, VTN, VWF, YAP1, YWHAB, YWHAE, YWHAG, YWHAQ, YWHAZ, ZFYVE26, ZNF280A, ZNF468, ZNF589, ZNF878, ZNFX1
